Paper: PMC5983985
Source: Rummagene, which extracts columns of genes from supplementary tables. Genes are given as human symbols even where the study used another organism, and not in the table's order.

Column: mmr-17-06-8129.nxml--Node
Caption: centrality analysis, 8 upregulated and 12 downregulated DEGs were determined to be hub genes (**Table II**)  Degree centrality analysis for 20 hub genesBCL2L1CDH1CATTYK2RELPTK2CSF2HCKBIRC2NFKB2WDFY2MAPK10PRKCDATMTRIP10CD44PTK2BFMODFNBP1IER3
Genes (20): ATM, BCL2L1, BIRC2, CAT, CD44, CDH1, CSF2, FMOD, FNBP1, HCK, IER3, MAPK10, NFKB2, PRKCD, PTK2, PTK2B, REL, TRIP10, TYK2, WDFY2
